Paper: PMC11842377
Source: Rummagene, which extracts columns of genes from supplementary tables. Genes are given as human symbols even where the study used another organism, and not in the table's order.

Column: Table1.xlsx-GeneCards-cooper_genes-Gene_Symbol
Genes (2118): A1BG A2M AADAT AANAT AASS ABCA1 ABCB1 ABCB4 ABCB6 ABCB7 ABCC1 ABCC2 ABCC3 ABCC4 ABCC6 ABCD1 ABCG1 ABCG2 ABL1 ACAA2 ACAD10 ACAT1 ACE ACE2 ACHE ACMSD ACO1 ACP1 ACP3 ACP4 ACP5 ACP6 ACR ACSM1 ACSM2A ACSM2B ACSM3 ACSM4 ACSM5 ACSM6 ACTB ACTC1 ACTG1 ACTN1 ACTN3 ACY1 ACY3 ACYP2 ADA ADAM10 ADAM17 ADAM8 ADAM9 ADAMTS13 ADAMTSL1 ADCY10 ADCYAP1 ADH1B ADH1C ADH5 ADI1 ADIPOQ ADK ADM ADNP ADPRH ADPRS ADRA1A ADRB3 AFG2A AFG3L2 AFM AFMID AFP AGER AGFG1 AGL AGMAT AGO4 AGRP AGT AGTR1 AGXT AGXT2 AHCY AHR AHSG AHSP AIF1 AIFM1 AKAP1 AKAP9 AKR1A1 AKR1B1 AKR1C1 AKR1C2 AKR1C4 AKT1 ALAD ALAS1 ALAS2 ALB ALDH18A1 ALDH1A1 ALDH1A3 ALDH1B1 ALDH2 ALDH3A2 ALDH7A1 ALDH9A1 ALG1 ALG11 ALG12 ALG13 ALG14 ALG2 ALG3 ALG6 ALG8 ALG9 ALK ALOX12 ALOX5 ALPG ALPI ALPL ALPP ALS2 AMACR AMT AMY2B ANG ANK2 ANKRD9 ANPEP ANXA1 ANXA3 ANXA4 ANXA5 ANXA6 AOC1 AOC2 AOC3 AOX1 AP1B1 AP1M1 AP1M2 AP1S1 AP1S2 AP1S3 AP4M1 AP5M1 APBA1 APBA2 APBB1 APC APCS APEH APEX1 APEX2 APLP1 APLP2 APOA1 APOA2 APOA4 APOB APOBR APOC2 APOC3 APOD APOE APOH APP APPBP2 AQP1 AQP10 AQP2 AQP3 AQP5 AR ARF1 ARFRP1 ARG1 ARL2 ARNT ARSH AS3MT ASGR2 ASIC1 ASIC5 ASIP ASPA ATAD5 ATF2 ATF4 ATF6 ATG9A ATL1 ATM ATOX1 ATP13A2 ATP2B4 ATP2C1 ATP5F1B ATP5F1D ATP6AP1 ATP6AP2 ATP6V0A1 ATP6V0A2 ATP6V0C ATP6V0E1 ATP6V1A ATP6V1D ATP6V1E1 ATP7A ATP7B ATP8B1 ATXN2 ATXN3 AUH AVEN AVP AZGP1 AZI2 B2M B4GALT1 B4GALT5 BAAT BACE1 BAD BAG3 BAK1 BAX BAZ2B BBC3 BCHE BCL2 BCL2L1 BCL2L11 BCS1L BDNF BECN1 BGLAP BHLHE23 BHMT BHMT2 BIRC2 BIRC3 BIRC5 BLOC1S1 BLOC1S3 BLVRB BLZF1 BMI1 BMP1 BMP2 BMP6 BNIP3 BNIP3L BRAF BRAP BRCA1 BRCA2 BTAF1 BTK BTRC C11orf65 C12orf43 C19orf12 C1QA C1QB C1QBP C1QC C1S C1orf174 C3 C4B C4BPA C4orf50 C5 C8B C9 C9orf72 CA1 CA12 CA13 CA14 CA2 CA3 CA4 CA6 CA7 CA9 CACNA1A CACNA1C CACNA1H CACNA1S CALB2 CALCR CALM1 CALR CAMK1D CAND1 CANT1 CANX CAPN1 CAPN6 CARD16 CARD9 CASK CASP1 CASP3 CASP7 CASP8 CASP9 CASQ2 CAT CAV1 CAV3 CAVIN1 CBFB CBLIF CBS CBX5 CCBE1 CCDC22 CCDC27 CCDC93 CCK CCL16 CCL2 CCL26 CCL27 CCL3 CCL4 CCL5 CCM2L CCN2 CCNA2 CCNB1 CCND1 CCR1 CCR3 CCR5 CCR6 CCS CD160 CD209 CD274 CD28 CD36 CD38 CD4 CD40 CD40LG CD44 CD47 CD68 CD70 CD79A CD86 CDC42 CDC45 CDC6 CDC7 CDH1 CDH11 CDH2 CDK1 CDKN1A CDKN1B CDKN2A CDKN3 CDT1 CEACAM5 CEBPB CEL CEP104 CEP290 CES1 CETP CFAP45 CFAP61 CFB CFH CFI CFL1 CFTR CGA CGB5 CHAT CHCHD4 CHCHD7 CHI3L1 CHKA CHMP2B CHRNA7 CHST6 CHUK CHURC1-FNTB CIITA CITED2 CIZ1 CLCN3 CLCN4 CLDN3 CLDN4 CLDN5 CLEC3B CLEC4D CLEC4E CLEC4M CLEC6A CLEC7A CLIC1 CLPB CLPP CLSPN CLU CMA1 CMC1 CMC2 CMC4 CNNM1 CNNM2 CNNM3 CNNM4 CNP CNTF COA3 COA4 COA6 COA7 COASY COG1 COG2 COG3 COG4 COG5 COG6 COG7 COG8 COL10A1 COL1A1 COL1A2 COL2A1 COL4A1 COL4A3 COL4A4 COL5A1 COL7A1 COL8A1 COL8A2 COMMD1 COMMD10 COMMD2 COMMD3 COMMD4 COMMD5 COMMD6 COMMD7 COMMD8 COMMD9 COMT COPA COPG1 COPZ1 COQ10A COQ10B COQ2 COQ4 COQ8A COX10 COX11 COX15 COX16 COX17 COX18 COX19 COX20 COX4I1 COX4I2 COX5A COX5B COX6A1 COX6A2 COX6B1 COX6B2 COX6C COX7A1 COX7A2 COX7B COX7B2 COX7C COX8A COX8C COXFA4 CP CPD CPE CPOX CPQ CPSF3 CPT2 CRABP2 CREB1 CRIP1 CRIP2 CRMP1 CROT CRP CRYAA CRYAB CRYBA1 CRYGD CS CSF1 CSF2 CSF3 CSH1 CSMD1 CSN1S1 CSN2 CSNK2B CSPG4 CSRP1 CST3 CSTA CSTB CTBP1 CTH CTLA4 CTNNB1 CTNS CTRL CTSA CTSB CTSD CTSE CTSG CTSH CTSK CTSL CUL1 CUL2 CUL3 CUL4A CUL4B CUL5 CUL7 CUTA CUTC CUX2 CX3CL1 CXCL1 CXCL10 CXCL12 CXCL6 CXCL8 CXCL9 CXCR1 CXCR2 CXCR3 CXCR4 CYB561 CYB5A CYB5R3 CYBA CYBB CYBRD1 CYC1 CYCS CYP19A1 CYP1A1 CYP1A2 CYP1B1 CYP27B1 CYP2A13 CYP2A6 CYP2A7 CYP2B6 CYP2C18 CYP2C19 CYP2C8 CYP2C9 CYP2D6 CYP2E1 CYP2F1 CYP2J2 CYP2S1 CYP3A4 CYP3A43 CYP3A5 CYP3A7 CYP4B1 CYP4F2 CYP4X1 CYP4Z1 CYP51A1 CYSLTR1 CYTH2 CZIB DAG1 DAO DAXX DBH DCAF17 DCAF8 DCN DCT DCTN1 DCTN4 DDC DDIT3 DDOST DFFB DGAT2 DHDH DHFR DHPS DHRS7B DIABLO DIO3 DLAT DLD DMAC2L DMGDH DNAH8 DNAJC22 DNASE1 DNM1 DNM1L DNMT1 DNTT DOCK9 DOLK DPAGT1 DPM1 DPM2 DPM3 DPP3 DRD2 DROSHA DSPP DTNBP1 DUSP1 DUSP23 DUSP3 DUSP4 DUX4 DYRK1B DZANK1 E2F1 ECE1 ECHS1 EDIL3 EDN1 EDN2 EEF1A1 EFEMP1 EFEMP2 EFHC2 EGF EGFR EGLN2 EGR1 EHD2 EHMT2 EIF2AK2 EIF2AK3 EIF2S1 EIF4A1 EIF4E EIF5A EIF6 ELANE ELAVL1 ELAVL2 ELAVL3 ELK1 ELN ELOC ELOF1 ENO1 ENO2 ENOX1 ENOX2 EPAS1 EPHA6 EPHB2 EPHX1 EPO EPS15 ERBB2 ERBB4 ERF ERFE ESD ESR1 ESR2 ESRRA ETFDH EYS EZH2 EZR F10 F12 F2 F2R F2RL1 F3 F5 F8 F9 FA2H FAAH FABP1 FABP2 FABP4 FABP5 FAH FAM107A FAM120AOS FARSB FAS FASLG FASN FBLN2 FBLN5 FBN1 FCGR1A FCGR2A FCRL6 FDFT1 FDPS FECH FGA FGF1 FGF13 FGF2 FGF23 FGFBP1 FGFR1 FGR FH FKBP1A FKBP4 FKBP6 FLNA FLNC FLOT1 FLOT2 FLRT2 FLT3 FMO3 FN1 FNTB FOLH1 FOS FOXF1 FOXO1 FOXO3 FOXO4 FRMPD2 FTH1 FTL FTMT FTSJ1 FURIN FUS FXN G6PC1 G6PD GAA GABBR1 GABPA GABPB2 GABRE GABRR1 GAD1 GADD45A GAL GALNT13 GALNT4 GAP43 GAPDH GARS1 GART GAS1 GAST GATA5 GATB GATM GBE1 GBF1 GC GCAT GCG GCGR GCH1 GCLC GCSH GET3 GFAP GFM2 GGA1 GGACT GGCX GGT1 GHRL GJA1 GJB1 GJB3 GJB4 GLDC GLI1 GLMN GLO1 GLRA1 GLRA2 GLRB GLRX GLRX3 GLS GLUD1 GLUL GLYAT GLYATL1 GLYATL2 GMFB GMNN GMPPA GNAI1 GNAS GNAZ GNE GNMT GNRH1 GNRH2 GOLGB1 GOLM1 GOLPH3L GORAB GOSR1 GOT1 GOT2 GP1BA GPAM GPC1 GPC3 GPHN GPI GPLD1 GPR143 GPR18 GPR65 GPRC6A GPT GPX1 GPX2 GPX3 GPX4 GPX5 GPX6 GPX7 GREM1 GREM2 GRHL1 GRHL2 GRIA3 GRIN1 GRIN2A GRIN2B GRIN2C GRIN2D GRIN3A GRIN3B GRINA GRM3 GRP GRPR GSK3B GSN GSR GSS GSTA4 GSTK1 GSTM1 GSTM3 GSTO2 GSTP1 GSTT1 GTF2A1 GTF2B GTF3A GTPBP2 GUK1 GUSB H1-4 H2BC12L H2BC4 H3C13 H3C14 H3C15 H4C16 H6PD HAAO HACL1 HADHB HAGH HAMP HAO1 HARS1 HBA1 HBB HBEGF HBG2 HCAR1 HCAR2 HCAR3 HCCS HDAC9 HDC HDGF HELLS HEPH HEPHL1 HFE HFM1 HGF HIF1A HIF1AN HINT1 HJV HK2 HLA-A HLA-DRB1 HLTF HMGB1 HMGCR HMOX1 HMOX2 HNF1A HNF4A HNF4G HNMT HNRNPA2B1 HNRNPH1 HNRNPH3 HNRNPL HOXA10 HP HPGD HPR HPRT1 HPS1 HPS3 HPS4 HPS5 HPS6 HPX HRAS HRG HRH1 HRH2 HSD17B10 HSF1 HSP90AA1 HSP90AB1 HSP90B1 HSPA13 HSPA14 HSPA4 HSPA5 HSPA8 HSPB1 HSPB2 HSPD1 HTN1 HTN3 HTR3A HTRA1 HTT HYI HYOU1 IAPP IBSP ICAM1 IDE IDH1 IDH2 IDH3A IDI1 IDNK IDO1 IDUA IFNA1 IFNB1 IFNG IFNL3 IGF1 IGF2 IGF2BP2 IGF2BP3 IGF2R IGFALS IGFBP1 IGFBP2 IGFBP3 IGFBP4 IGFBP7 IGLL1 IGSF9 IKBKB IKBKG IL10 IL13 IL18 IL1A IL1B IL1R1 IL1RN IL2 IL22RA2 IL2RA IL3 IL4 IL5 IL6 IL7 ILF2 IMMT INPP5J INPPL1 INS INSR INTS10 INTS12 INTS2 INTS3 INTS4 INTS5 INTS6 INTS7 INTS8 INTS9 IP6K3 IQUB IREB2 IRF1 IRF2 IRF8 ISCU ITGA1 ITGA4 ITGAM ITGAV ITGB1 ITGB1BP1 ITGB2 ITGB3 ITGB4 ITGBL1 ITIH2 ITPR3 ITPRID2 IVL IZUMO3 JAK2 JAK3 JUN KAT14 KAT2A KAT2B KCNE1 KCNE2 KCNH2 KCNJ10 KCNJ11 KCNJ12 KCNJ14 KCNJ18 KCNJ2 KCNJ3 KCNJ4 KCNJ5 KCNK9 KCNN2 KCNN4 KCNQ1 KCNV2 KCTD1 KDM4A KDR KHDRBS3 KIF1B KIF1C KIF7 KIFC1 KIR2DL1 KIR2DS4 KIR3DL1 KITLG KLC2 KLF8 KLK15 KLK3 KLK7 KLKB1 KNG1 KRAS KRIT1 KRR1 KRT1 KRT10 KRT12 KRT13 KRT14 KRT18 KRT19 KRT2 KRT3 KRT7 KRT8 KRT82 KRT9 KYAT1 KYAT3 KYNU LACC1 LACTB LALBA LAMB1 LAMP1 LAMP2 LAP3 LBP LBR LCAT LCN1 LCT LDHA LDHB LDLR LEP LEPR LGALS1 LGALS3BP LIF LIN28B LIPC LIPE LIPG LITAF LIX1 LMNA LMNB1 LNPEP LOX LOXL1 LOXL2 LOXL3 LOXL4 LPA LPL LPO LPXN LRCH2 LRCH4 LRG1 LRMDA LRP1 LRP2 LRPAP1 LRRC47 LRRC8A LRRN1 LTA4H LTBP1 LTBP3 LTBP4 LTF LUM LY96 LYAR LYRM4 LYST LYVE1 LYZ M6PR MAN1B1 MAN1C1 MAN2A1 MAOA MAOB MAP1LC3A MAP1LC3B MAP2 MAP2K1 MAP2K2 MAP2K4 MAP2K7 MAP3K14 MAP3K5 MAPK1 MAPK10 MAPK14 MAPK3 MAPK8 MAPK9 MAPKAPK5 MAPT MAT1A MAT2A MAX MB MBD1 MBD2 MBD4 MBD6 MBP MBTPS1 MC1R MCAM MCL1 MCM5 MCM8 MDH1 MDH2 MDK MDM2 MED25 MEIOB MELTF MEMO1 MEOX2 MET METTL17 MFAP2 MFN2 MFSD12 MGAM MGME1 MGP MIA2 MID1 MIP MITF MLC1 MLH1 MLN MMACHC MME MMGT1 MMP1 MMP14 MMP16 MMP2 MMP3 MMP7 MMP8 MMP9 MOCS2 MOGS MORF4L2 MOXD1 MPDU1 MPI MPLKIP MPO MPP1 MPP2 MREG MRPL41 MS4A1 MSH2 MSMB MSR1 MSRA MSRB1 MSRB2 MSX1 MSX2 MT-ATP6 MT-CO1 MT-CO2 MT-CO3 MT-CYB MT1A MT1B MT1E MT1F MT1G MT1H MT1HL1 MT1M MT1X MT2A MT3 MT4 MTF1 MTF2 MTHFD1 MTHFD1L MTHFD2 MTHFR MTOR MTR MTREX MTTP MUC1 MVK MVP MYC MYG1 MYL2 MYO5B MYT1 NAA25 NAGA NAGLU NAIP NALCN NAMPT NAPRT NAT2 NBDY NCAM1 NCAPH2 NCBP2 NCDN NDP NDRG1 NDUFA5 NDUFB8 NEDD4 NEDD4L NEFL NEIL1 NEIL2 NEK5 NELFE NEU1 NEXN NFE2L1 NFE2L2 NFKB1 NFKB2 NFKBIA NFKBIB NFS1 NFU1 NGB NGF NGFR NISCH NKX2-3 NLRP3 NME1 NMNAT1 NMRAL1 NMT1 NNMT NOC2L NOG NOS1 NOS2 NOS3 NPC1 NPHS1 NPHS2 NPLOC4 NPPA NPR1 NPY NQO1 NQO2 NR1H2 NR1H4 NR1I2 NR5A2 NRF1 NRP1 NSD1 NT5E NTAN1 NTF3 NTF4 NTRK1 NTRK2 NTRK3 NTSR1 NUDT1 NUP214 NUP98 OAS1 OAS2 OAZ1 OCA2 ODC1 OGDH OGG1 OLR1 OMP OPA1 OPTC OPTN ORC4 ORC6 OSBPL1A OSBPL2 OSM OTC OVOL2 OXA1L OXT P2RX2 P2RX4 P2RX7 P4HB PAEP PAFAH1B1 PAFAH2 PAH PAK4 PAM PANK1 PANK2 PANK3 PAOX PARK7 PARP1 PARVA PCBP1 PCDH12 PCNA PCSK2 PCSK7 PCTP PDF PDGFA PDGFB PDIA3 PDK1 PDLIM5 PDP1 PDPK1 PDZD11 PEBP1 PECAM1 PEDS1 PENK PEPC PER1 PET117 PEX6 PGAM1 PGAM4 PGAP2 PGD PGK1 PGLYRP2 PGM1 PGM3 PGR PHKG1 PHLDA1 PHPT1 PI4KB PIGF PIGM PIGY PIK3C2A PIK3C3 PIK3CA PIK3CB PIK3CG PIK3R1 PIN1 PINK1 PIP5K1A PIPOX PITRM1 PKM PLA2G10 PLA2G1B PLA2G2A PLA2G2E PLA2G4A PLA2G6 PLA2G7 PLAT PLAU PLAUR PLEK PLEKHA5 PLEKHA6 PLEKHA7 PLG PLOD1 PLSCR1 PLTP PM20D2 PML PMM1 PMM2 PNKP PNOC PNP PNPLA3 PNPLA6 POGZ POLB POLR3F POMC POMP PON1 PON2 PON3 POR PORCN POU2F1 PPARA PPARD PPARG PPARGC1A PPBP PPCDC PPIA PPID PPIF PPIG PPOX PPP1R15A PPP1R8 PPP3CA PPP4C PPP5C PRDM2 PRDX1 PRDX2 PRDX3 PRDX5 PRDX6 PRKAA2 PRKACA PRKCB PRKCG PRKCH PRKD1 PRKN PRL PRM2 PRND PRNP PROC PROCR PRODH PROM1 PROS1 PRSS1 PRTN3 PSEN1 PSEN2 PSENEN PSG2 PSMB4 PSMB5 PSMD6 PSME1 PSTPIP1 PTAFR PTBP1 PTCH1 PTDSS1 PTEN PTGER1 PTGER2 PTGER3 PTGER4 PTGES3 PTGIS PTGS1 PTGS2 PTH PTMS PTPA PTPN1 PTPN11 PTPN3 PTPN6 PTPRC PTPRU PTRH2 PTS PTX3 PUM3 PVALB PXN PYCR1 PYCR2 PYCR3 PYM1 PYROXD1 PYY QPRT RAB18 RAB3GAP1 RAB5A RAB7A RAB9A RAC1 RACK1 RAF1 RAG1 RAG2 RANBP1 RANBP2 RARB RBBP9 RBM4B RBM8A RBP4 RBX1 RECK REG1A REL RELA RELB REN REPS1 RETN REXO2 RFX5 RGN RHBG RHCG RHD RHO RILP RIN2 RIPK1 RNASE1 RNASET2 RNF14 RNF19A RNF4 RNF7 RNLS RNPEP ROCK1 RORC RPE65 RPH3A RPL21 RPLP2 RPRM RPS2 RPS27A RPS6KA1 RPSA RRAS RSPRY1 RSU1 RTF1 RTN1 RUNX1 RUNX2 RXRA RXRB RXRG RYR1 RYR2 S100A1 S100A12 S100A13 S100A14 S100A2 S100A4 S100A6 S100A7 S100A8 S100B S100G SARDH SATB1 SATB2 SC5D SCAMP5 SCARB1 SCARB2 SCARF1 SCD SCEL SCG5 SCGB1A1 SCN3A SCN4A SCN4B SCN5A SCN8A SCNN1A SCNN1B SCNN1D SCNN1G SCO1 SCO2 SCP2 SCT SDC1 SDHA SDHB SDHD SEC23B SEC61B SELE SELENBP1 SELENON SELENOP SELL SELP SELPLG SEPHS1 SEPSECS SEPTIN7 SERPINA1 SERPINA12 SERPINA3 SERPINA4 SERPINA6 SERPINA7 SERPINB1 SERPINC1 SERPIND1 SERPINE1 SERPINF1 SERPINF2 SERPING1 SESN2 SETD2 SETDB1 SETX SF3A2 SFPQ SFTPA1 SFTPB SFTPD SGCB SGK1 SHANK3 SHBG SHMT1 SHMT2 SHOX2 SI SIGLEC9 SIK2 SKAP2 SKP1 SLC10A2 SLC11A1 SLC11A2 SLC12A2 SLC15A1 SLC15A2 SLC16A1 SLC16A10 SLC16A3 SLC17A5 SLC1A2 SLC1A3 SLC1A4 SLC22A1 SLC22A11 SLC22A2 SLC22A5 SLC22A6 SLC22A8 SLC24A3 SLC24A5 SLC25A1 SLC25A20 SLC25A3 SLC25A37 SLC25A4 SLC25A6 SLC26A1 SLC26A2 SLC26A4 SLC26A5 SLC28A1 SLC2A1 SLC2A10 SLC2A4 SLC30A1 SLC30A10 SLC30A2 SLC30A4 SLC30A5 SLC30A6 SLC30A8 SLC31A1 SLC31A2 SLC32A1 SLC33A1 SLC35A1 SLC35A2 SLC35A3 SLC35A4 SLC35A5 SLC35C1 SLC35D1 SLC36A1 SLC38A4 SLC39A1 SLC39A14 SLC39A2 SLC39A4 SLC39A5 SLC39A8 SLC3A1 SLC3A2 SLC40A1 SLC45A2 SLC46A1 SLC4A11 SLC4A4 SLC51B SLC5A1 SLC5A4 SLC5A8 SLC6A1 SLC6A12 SLC6A2 SLC6A3 SLC6A4 SLC6A5 SLC6A9 SLC7A11 SLC7A8 SLC7A9 SLC8A1 SLC9A8 SLCO1A2 SLCO1B1 SLCO1B3 SLCO2B1 SLPI SMAD4 SMIM1 SMN1 SMOX SMPD1 SMS SMURF1 SNAI1 SNAP29 SNAP91 SNCA SNCAIP SNCB SNCG SNTA1 SNX14 SNX15 SNX27 SOAT1 SOAT2 SOCS3 SOD1 SOD2 SOD3 SORD SORL1 SOST SOSTDC1 SOX9 SP1 SPARC SPART SPATA2 SPATA22 SPG7 SPHK1 SPP1 SPTBN2 SQLE SQSTM1 SRC SRD5A3 SREBF1 SREBF2 SRFBP1 SRM SRPK1 SRSF1 SRSF6 SRXN1 SSR4 SST SSTR2 ST3GAL4 STAB1 STAT1 STAT3 STEAP1 STEAP2 STEAP3 STEAP4 STIP1 STMN1 STS STT3A STT3B STX6 STXBP1 STXBP4 SUCLA2 SUCLG1 SUCLG2 SULT1A1 SULT1A2 SULT1A3 SULT1B1 SULT1E1 SULT2A1 SUMF1 SUMF2 SUMO2 SUOX SURF1 SYK SYNE1 SYNGAP1 SYNJ2BP-COX16 SYP SYT1 TAC1 TAC3 TACR1 TAGLN2 TALDO1 TARDBP TBX5 TDP2 TECRL TERT TESMIN TF TFAM TFAP2A TFDP1 TFEB TFF1 TFF3 TFPI TFPT TFR2 TFRC TG TGFB1 TGFBI TGM3 TGOLN2 TH THBD THBS1 THPO TIE1 TIMM13 TIMM23 TIMM8A TIMP1 TIMP2 TIMP3 TIMP4 TJP1 TK1 TKT TLR2 TLR4 TLR7 TLR9 TMC1 TMEM165 TMEM177 TMEM242 TMOD1 TMPO TMPRSS11A TMPRSS2 TMPRSS6 TMSB10 TMSB4X TNF TNFRSF11B TNFRSF1A TNFRSF1B TNFSF10 TONSL TOP1 TOP1MT TOP2A TOP2B TP53 TP73 TPO TPPP3 TPT1 TRAF4 TRAF6 TRDN TREH TRHDE TRIM22 TRIM42 TRIM63 TRMU TRPA1 TRPC6 TRPM2 TRPV1 TSPO TTR TTYH1 TUBA3C TUBB TUBB4A TULP1 TWIST1 TXN TXN2 TXNDC5 TXNL1 TYMP TYMS TYR TYRP1 UBE2C UBE2L3 UBE2N UBE2V1 UBIAD1 UCK2 UCN3 UCP2 UFD1 UGDH UGT1A1 UGT1A3 UGT1A4 UGT1A6 UGT1A9 UGT2B17 UGT2B4 UGT2B7 ULK1 ULK2 UQCC2 UQCRC1 UQCRFS1 USP22 UTP25 UTS2 VAT1L VCAM1 VCP VDAC2 VDR VEGFA VHL VIM VIP VIPR1 VKORC1 VMA12 VMA22 VPS13A VPS26A VPS29 VPS33B VPS35 VPS35L VRK2 VSIG8 VSX1 VSX2 VTN VWF WASHC2A WASHC2C WASL WDR45 WHRN WRN WT1 XBP1 XDH XIAP XK XPO1 XRCC1 XRCC5 XRCC6 XRN2 YIPF2 YWHAB YWHAQ ZACN ZBTB16 ZEB1 ZMPSTE24 ZNF469 ZNF608 ZNF687 ZNF711 ZXDA ZXDB

Column: Table1.xlsx-GeneCards-cooper_genes-Greater_than_median_for_subsequent_analyses
Genes (1065): A2M AASS ABCA1 ABCB1 ABCB4 ABCB6 ABCB7 ABCC1 ABCC2 ABCC3 ABCC4 ABCC6 ABCD1 ABCG1 ABCG2 ABL1 ACAA2 ACAT1 ACE ACE2 ACHE ACMSD ACO1 ACP1 ACP5 ACSM1 ACSM2A ACSM2B ACSM3 ACSM5 ACTB ACTN1 ACY1 ADA ADAM10 ADAM17 ADAMTS13 ADCY10 ADCYAP1 ADH1B ADH1C ADH5 ADIPOQ ADK ADPRH ADRB3 AFG2A AFG3L2 AFP AGER AGL AGRP AGT AGTR1 AGXT AGXT2 AHCY AHR AHSG AIFM1 AKR1A1 AKR1B1 AKR1C1 AKR1C2 AKR1C4 AKT1 ALAD ALAS1 ALAS2 ALB ALDH18A1 ALDH1A1 ALDH1A3 ALDH1B1 ALDH2 ALDH3A2 ALDH7A1 ALDH9A1 ALG1 ALG11 ALG12 ALG13 ALG2 ALG3 ALG6 ALG8 ALG9 ALOX12 ALOX5 ALPL ALPP AMACR AMT ANG ANK2 ANKRD9 ANPEP ANXA5 AOC1 AOC2 AOC3 AOX1 AP1B1 AP1S1 APBB1 APC APLP1 APLP2 APOA1 APOA2 APOA4 APOB APOC2 APOC3 APOD APOE APOH APP AQP2 AR ARF1 ARG1 ARNT ARSH AS3MT ASIP ASPA ATF4 ATM ATOX1 ATP5F1B ATP5F1D ATP6AP1 ATP6AP2 ATP6V0A1 ATP6V0A2 ATP6V1A ATP7A ATP7B ATP8B1 ATXN2 ATXN3 AUH AVP AZGP1 B2M B4GALT1 BAAT BACE1 BAX BCHE BCL2 BCL2L1 BCS1L BDNF BECN1 BGLAP BHMT BHMT2 BLOC1S1 BLVRB BLZF1 BMP1 BMP2 BMP6 BRAF BRCA1 BRCA2 BTK C11orf65 C1QBP C3 C9orf72 CA1 CA2 CACNA1A CACNA1S CALM1 CALR CANX CASK CASP3 CASP7 CASP8 CAT CAV1 CAV3 CAVIN1 CBLIF CBS CBX5 CCDC22 CCDC93 CCK CCL2 CCN2 CCNA2 CCND1 CCR5 CCR6 CCS CD274 CD36 CD38 CD4 CD40LG CD44 CDH1 CDK1 CDKN1A CDKN2A CDKN3 CEBPB CEL CEP104 CEP290 CES1 CETP CFB CFH CFI CFL1 CFTR CGA CHAT CHKA CHST6 CHUK CLPB CLU CNP COA3 COA6 COASY COG2 COG7 COL1A1 COL2A1 COMMD1 COMMD2 COMT COPA COPZ1 COQ2 COQ4 COX10 COX11 COX15 COX16 COX17 COX19 COX20 COX4I1 COX4I2 COX5A COX5B COX6A1 COX6A2 COX6B1 COX6C COX7C COX8A COXFA4 CP CPOX CPT2 CREB1 CROT CRP CRYAA CS CSF1 CSF2 CSF3 CSMD1 CSN1S1 CSNK2B CST3 CSTB CTH CTNNB1 CTNS CTRL CTSA CTSB CTSD CTSG CTSK CUL3 CUTC CXCL8 CXCR4 CYB5A CYB5R3 CYBA CYBRD1 CYCS CYP19A1 CYP1A1 CYP1A2 CYP1B1 CYP27B1 CYP2A13 CYP2A6 CYP2A7 CYP2B6 CYP2C18 CYP2C19 CYP2C8 CYP2C9 CYP2D6 CYP2E1 CYP2F1 CYP2J2 CYP2S1 CYP3A4 CYP3A43 CYP3A5 CYP3A7 CYP4B1 CYP4F2 CYP51A1 DAO DBH DCT DCTN1 DCTN4 DDC DDIT3 DDOST DGAT2 DHFR DIO3 DLAT DLD DMGDH DNAH8 DNM1 DNM1L DNMT1 DPAGT1 DPM1 DPM2 DRD2 DSPP DYRK1B ECHS1 EDN1 EEF1A1 EFEMP1 EGF EGFR EHMT2 EIF2AK3 EIF2S1 EIF4A1 ELANE ELAVL1 ELN ENO1 EPAS1 EPHX1 EPO EPS15 ERBB2 ERFE ESD ESR1 ESR2 ESRRA ETFDH F12 F2 F3 F5 F8 F9 FAAH FABP1 FABP2 FABP4 FABP5 FAH FARSB FAS FASLG FASN FBLN5 FBN1 FDFT1 FECH FGA FGF1 FGF2 FGF23 FGFR1 FH FKBP4 FLNA FLNC FLT3 FMO3 FN1 FOLH1 FOS FOXO1 FOXO3 FTH1 FTL FTMT FURIN FUS FXN G6PC1 G6PD GAA GAD1 GAL GAPDH GARS1 GART GAST GATM GBE1 GC GCG GCGR GCH1 GCLC GCSH GFAP GFM2 GGCX GGT1 GHRL GLDC GLO1 GLRX GLS GLUD1 GLUL GNAS GNE GNMT GNRH1 GOLM1 GOT1 GOT2 GPAM GPC1 GPC3 GPHN GPI GPLD1 GPT GPX1 GPX3 GPX4 GRIN1 GSK3B GSN GSR GSS GSTA4 GSTK1 GSTM1 GSTM3 GSTO2 GSTP1 GSTT1 GUK1 GUSB H4C16 H6PD HACL1 HADHB HAMP HAO1 HARS1 HBA1 HBB HBEGF HBG2 HDAC9 HDC HEPH HEPHL1 HFE HGF HIF1A HJV HK2 HLA-A HLA-DRB1 HMGCR HMOX1 HMOX2 HNF1A HNF4A HNMT HNRNPA2B1 HNRNPH1 HP HPGD HPR HPRT1 HPX HRAS HSD17B10 HSF1 HSP90AA1 HSP90B1 HSPA4 HSPA5 HSPA8 HSPD1 HTN3 HTT HYOU1 IAPP ICAM1 IDE IDH1 IDH2 IDH3A IDI1 IDO1 IDUA IFNA1 IFNG IGF1 IGF2 IGF2BP2 IGF2R IGFALS IGFBP1 IGFBP2 IGFBP3 IGFBP4 IKBKB IKBKG IL10 IL18 IL1A IL1B IL1RN IL2 IL2RA IL3 IL4 IL6 IL7 IMMT INPPL1 INS INSR INTS2 INTS3 INTS4 INTS5 IREB2 ISCU ITGAM ITGB2 ITGB3 ITPR3 JAK2 JUN KCNH2 KCNJ10 KCNJ11 KCNJ18 KCNJ2 KCNJ5 KCNN2 KCNQ1 KDR KIF1C KLC2 KLK3 KNG1 KRAS KRT18 KRT8 KYAT1 KYNU LACC1 LACTB LALBA LAMP2 LBR LCAT LCT LDHA LDHB LDLR LEP LEPR LGALS1 LIF LIPC LIPE LIPG LMNA LOX LOXL1 LOXL2 LOXL3 LOXL4 LPA LPL LPXN LRCH2 LRP1 LRP2 LTA4H LTBP1 LTF M6PR MAN1B1 MAN2A1 MAOA MAOB MAP2K1 MAP2K2 MAPK1 MAPK10 MAPK14 MAPK3 MAPK8 MAPT MAT1A MAT2A MB MBD6 MBP MBTPS1 MDH1 MDH2 MDM2 MET MFN2 MGAM MGP MIA2 MLH1 MMACHC MME MMP1 MMP2 MMP3 MMP9 MOCS2 MOGS MOXD1 MPDU1 MPI MPO MSH2 MT-ATP6 MT-CO1 MT-CO2 MT-CO3 MT-CYB MT1A MT1B MT1E MT1F MT1G MT1H MT1HL1 MT1X MT2A MT3 MT4 MTF1 MTHFD1 MTHFD1L MTHFD2 MTHFR MTOR MTR MTTP MVK MYC MYL2 MYO5B NAGA NAGLU NAMPT NAT2 NCAPH2 NDUFB8 NEDD4L NEU1 NFE2L2 NFKB1 NFKBIA NFS1 NFU1 NGF NGFR NLRP3 NME1 NNMT NOC2L NOS1 NOS2 NOS3 NPC1 NPPA NPY NQO1 NQO2 NR1H2 NR1H4 NR1I2 NR5A2 NRF1 NT5E NTRK2 ODC1 OGDH OGG1 OLR1 OPA1 OTC OXA1L OXT P2RX7 P4HB PAFAH1B1 PAH PAM PANK1 PANK2 PAOX PARK7 PARP1 PCSK7 PDGFB PDIA3 PDK1 PDP1 PDPK1 PER1 PET117 PEX6 PGAM1 PGAM4 PGD PGK1 PGM1 PGM3 PGR PHKG1 PIGY PIK3C2A PIK3C3 PIK3CA PIK3CB PIK3CG PIK3R1 PINK1 PKM PLA2G10 PLA2G1B PLA2G2A PLA2G4A PLA2G6 PLA2G7 PLAT PLG PLTP PMM2 PNKP PNOC PNP PNPLA3 PNPLA6 POMC PON1 PON2 PON3 POR PPARA PPARD PPARG PPARGC1A PPBP PPIG PPOX PRDM2 PRDX1 PRDX2 PRDX3 PRDX5 PRDX6 PRKAA2 PRKACA PRKN PRL PRND PRNP PRODH PSEN1 PSEN2 PSMB4 PSTPIP1 PTEN PTGES3 PTGIS PTGS1 PTGS2 PTH PTPN1 PTPN11 PTS PYCR1 PYY RAB5A RAB7A RAF1 RAG1 RANBP2 RARB RBP4 RELA REN RETN RIPK1 RORC RPE65 RPS27A RUNX1 RUNX2 RXRA RYR1 S100A12 S100A13 S100A4 S100A8 S100B SARDH SATB2 SC5D SCARB1 SCARB2 SCD SCG5 SCN4A SCN5A SCNN1A SCNN1B SCNN1G SCO1 SCO2 SCP2 SCT SDC1 SDHA SDHB SDHD SELE SELENBP1 SELENOP SELP SERPINA1 SERPINA12 SERPINA3 SERPINA6 SERPINA7 SERPINC1 SERPINE1 SERPINF1 SERPINF2 SERPING1 SESN2 SETD2 SETX SFTPB SFTPD SHBG SHMT1 SHMT2 SI SLC10A2 SLC11A1 SLC11A2 SLC16A1 SLC17A5 SLC1A2 SLC22A2 SLC22A5 SLC25A1 SLC25A20 SLC25A3 SLC25A4 SLC26A1 SLC26A4 SLC28A1 SLC2A1 SLC2A4 SLC30A1 SLC30A10 SLC30A2 SLC30A8 SLC31A1 SLC31A2 SLC33A1 SLC35A1 SLC35A2 SLC35C1 SLC39A14 SLC39A4 SLC39A8 SLC3A1 SLC3A2 SLC40A1 SLC46A1 SLC4A4 SLC51B SLC5A1 SLC5A4 SLC6A3 SLC6A4 SLC6A9 SLC7A11 SLC7A9 SLCO1B1 SLCO1B3 SLPI SMAD4 SMN1 SMOX SMPD1 SNCA SNX27 SOAT1 SOAT2 SOCS3 SOD1 SOD2 SOD3 SORD SOST SOX9 SP1 SPARC SPG7 SPHK1 SPP1 SQLE SQSTM1 SRC SRD5A3 SREBF1 SREBF2 SSR4 SST ST3GAL4 STAT1 STAT3 STEAP2 STEAP3 STEAP4 STS STXBP1 SUCLA2 SUCLG1 SULT1A1 SULT1A2 SULT1A3 SULT1E1 SULT2A1 SUMF1 SUMF2 SUOX SURF1 TAC3 TACR1 TALDO1 TARDBP TDP2 TERT TF TFAM TFAP2A TFEB TFF1 TFF3 TFR2 TFRC TG TGFB1 TGOLN2 TH THBD THBS1 THPO TIMM8A TIMP1 TJP1 TK1 TKT TLR2 TLR4 TMEM165 TMPRSS6 TNF TNFRSF11B TNFRSF1A TNFRSF1B TOP1 TP53 TPO TREH TRMU TSPO TTR TUBB TWIST1 TXN TYMP TYMS TYR TYRP1 UBIAD1 UCP2 UGDH UGT1A1 UGT1A3 UGT1A4 UGT1A6 UGT1A9 UGT2B17 UGT2B4 UGT2B7 UQCC2 UQCRFS1 VCAM1 VCP VDR VEGFA VHL VIM VIP VKORC1 VMA12 VMA22 VPS33B VPS35L VTN VWF WRN WT1 XBP1 XDH XIAP XK XRCC1 YWHAB YWHAQ ZEB1 ZMPSTE24
